Paper: PMC2837863
Gene lists read by software from the paper's tables and supplementary files (Rummagene). Names were converted to human gene symbols, whatever the organism studied; row order is not kept.

Column: 1471-2350-11-37.nxml--Gene
Caption: There were 661 SNPs in genes presumed to be associated with tuberculosis pathogenesis (Table **4**)  Polymorphisms in the Affymetrix GeneChip® Human Mapping 50K Xba Array in Genes Hypothesized to be Associated with Tuberculosis PathogenesisIFN-αCYLDBCL10A20TAK1STAT4IL-23TLR4
Genes (8): CCL2, IL10, MBL2, P2RX7, SP110, TIRAP, TLR2, VDR

Column: 1471-2350-11-37.nxml--Gene_2
Genes (5): BCL10, CYLD, STAT4, TLR4, TNFAIP3
